Paper: PMC8497607
Source: Rummagene, which extracts columns of genes from supplementary tables. Genes are given as human symbols even where the study used another organism, and not in the table's order.

Column: 41467_2021_26150_MOESM3_ESM.xlsx-Transcripts_per_million-Unnamed_16
Caption: The ameliorated disease and IFN signature in Unc93b**1**  Supplementary Data 1
Genes (6): TNFSF10, TNFSF13B, TNFSF14, TNFSF8, PLD3, TNFSF11
